Paper: PMC9565228 (part 2 of 2)
Source: Rummagene, which extracts columns of genes from supplementary tables. Genes are given as human symbols even where the study used another organism, and not in the table's order.

Column: pnas.2208255119.sd03.xlsx-5_downInMek-ENSG00000000971
Genes (580): ABAT, ABCA12, ABCA13, ACER2, ACKR3, ACO1, ACSS1, ACTBL2, ADA, ADA2, ADAMTS2, ADAMTS9, ADD2, ADGRB2, ADGRD1, ADGRG4, ADGRL3, ADRA2A, AGTRAP, AIF1L, AJAP1, ALDH1L1, ALOXE3, ALPK2, AMPD3, ANKRD29, ANKRD30B, ANXA8, ANXA8L1, APCDD1, APLP1, APOBEC3C, APOBEC3H, AR, ARAP2, ARC, ARHGAP23, ARHGAP44, ARHGEF26, ARK2C, ARL14, ARL9, ASAH2B, ASCC3, ASIC2, ASTN1, ASTN2, ATOSA, ATOSB, ATP10A, ATP2B4, ATP7B, AUTS2, B3GAT1, B3GNT3, BACE2, BCL9L, BCO2, BDKRB1, BDKRB2, BHMT2, BICC1, BMPER, BNC1, BRINP2, BSN, BST1, BTG2, C10orf67, C1QTNF1, C3, C4BPB, C6orf132, CADM3, CADM4, CAPG, CARD11, CARNS1, CASP1, CASP4, CCDC120, CCDC3, CCDC80, CCDC81, CCN5, CCNG1, CCRL2, CD70, CDH1, CDH10, CDH11, CDH13, CDH6, CDH8, CDIP1, CDK18, CDKN1A, CDV3, CELF2, CFAP251, CFLAR, CGAS, CHD5, CHD9NB, CHRM3, CHRNA3, CHST7, CHSY3, CIMAP3, CKMT2, CLSTN2, CMBL, CNTN3, CNTN4, CNTN6, COL5A1, COL6A6, COMMD9, COPS8, CPA4, CPLX1, CPXM2, CRB2, CRNN, CSMD1, CSPG4, CTNND2, CTTNBP2NL, CXCL1, CXCL14, CYB5R2, CYFIP2, CYP24A1, CYP7B1, DAB2, DAGLB, DBN1, DBNDD1, DCAF12L2, DCDC1, DDB2, DDX3Y, DHCR24, DIRAS3, DMKN, DMRT2, DNAAF11, DNAH11, DNAI3, DNAJA4, DNAJC10, DOK5, DOK6, DPP10, DPP4, DRAM1, DRC11, DUSP1, DYSF, EDA, EDA2R, EDN2, EEF1A2, EIF1AY, ELOVL7, ENKUR, ENPP5, ERGIC1, ERLN, ERVMER34-1, ESYT3, ETNK2, ETV7, EXTL1, EYA4, F3, FAM184B, FAP, FAS, FBLN2, FBLN5, FBLN7, FBXO2, FBXO32, FDXR, FGF18, FGF2, FGF7, FGFBP1, FILIP1L, FKBP11, FLG, FLI1, FLNC, FLT3, FLT4, FRMPD1, FRMPD3, FRMPD4, FRY, FSIP2, GABRA5, GABRB3, GAL3ST4, GALNT9, GALNTL6, GATA5, GDF5, GJB3, GLB1L2, GNA14, GNPTAB, GPC3, GPC4, GPR156, GPRC5A, GPRC5C, GREB1, GRID1, GRIN2B, GSDMA, GSTM3, GXYLT2, GYG2, GYS1, HACD4, HCN4, HDAC9, HENMT1, HEPH, HIP1, HRNR, HS6ST1, HS6ST2, HSPB3, HSPB6, HTT, ICA1, IGFALS, IGFBPL1, IGFL2, IGSF1, IL12A, IL36R, IL7R, ILDR2, INKA2, IRF6, ITGAM, ITIH5, ITM2A, IVL, JAM2, JUP, KCNB1, KCNE3, KCNJ12, KCNS1, KDM5D, KIAA0040, KIF17, KIF1A, KIF26A, KIF5A, KITLG, KL, KLF5, KLHDC7A, KLHL31, KLHL35, KLK11, KRT16, KRT18, KRT33A, KRT33B, KRT7, KRT8, KRTAP1-1, LAD1, LAMA3, LAMA5, LAMC2, LANCL2, LGALS9, LIMS2, LIPH, LOC102723996, LOC728392, LONRF2, LRATD1, LRRC2, LRRC4B, LRRK1, LRRN1, LRRN4CL, LZTS3, MAGED4B, MAMDC2, MAOA, MAP10, MAP7D2, MAP7D3, MAPK11, MCF2L, MDM2, MEIS3, MFAP4, MFAP5, MGAM, MGMT, MICALL1, MMEL1, MMP15, MMP2, MMP24, MPZL3, MSLN, MST1R, MSX2, MT1A, MT1F, MT1M, MUC1, MX1, MYO5B, MYOZ2, MYT1, NAALADL1, NABP1, NACAD, NALF2, NANS, NAP1L3, NCKAP5, NDNF, NEFH, NEO1, NGF, NHSL3, NIBAN1, NKAPL, NLGN4X, NLGN4Y, NOTCH3, NPL, NPPB, NR6A1, NRK, NT5C3B, NTRK2, NUAK2, NXN, NYNRIN, OGFRL1, OLFM1, OLFML3, OSR1, OTUD1, PABPC4L, PAPSS2, PAQR9, PCBP4, PCDHA12, PCDHAC2, PCDHGA10, PCDHGA12, PCDHGB1, PCSK1N, PDE10A, PDE9A, PDIA5, PDZD4, PELI2, PENK, PGR, PHACTR1, PHLDA3, PIEZO2, PIP5K1B, PLCB4, PLEKHA4, PLEKHG7, PLIN2, PLPP2, PLTP, PLXNB3, PML, PNMA3, PNMA8B, POSTN, PPFIBP2, PPME1, PPP1R14A, PPP2R2C, PRDX6, PRKCZ, PROCR, PRSS8, PRUNE2, PSG2, PSTPIP2, PTCHD4, PTGIS, PTP4A1, PTPRD, PTPRO, PYCARD, RAB11FIP4, RAB6B, RAC2, RAI2, RAP1GAP, RARRES1, RASSF2, RAX, RBP4, RDH10, REC8, RETREG1, RFPL1, RGS4, RGS7BP, RHOD, RHPN2, RIPOR2, RRM2B, RTN1, RTP3, S1PR1, SACK1A, SALL1, SALL2, SAMD12, SAMD14, SAMD9, SAMD9L, SAT1, SCARB1, SCN9A, SELENBP1, SELENOW, SELPLG, SEMA3E, SEPTIN4, SEPTIN9, SERPINB9, SERPINE3, SESN1, SESN3, SEZ6L2, SFMBT2, SGIP1, SGSH, SH3D19, SH3GL2, SH3RF2, SHB, SHC1, SHC2, SIM2, SLC22A5, SLC25A1, SLC25A20, SLC26A11, SLC27A2, SLC28A3, SLC29A2, SLC29A4, SLC30A1, SLC30A3, SLC44A2, SLC49A3, SLC4A4, SLC6A17, SLC6A20, SLCO1A2, SLFN12, SLIT3, SLPI, SMPD3, SNAP91, SORCS3, SOX15, SPACA9, SPATA31H1, SPATA6L, SPINT1, SPTB, SRPX2, SSTR1, STK10, STOM, STOX2, STS, STYK1, SULF2, SULT4A1, SUSD1, SUSD3, SYBU, SYNC, SYT16, TAB3, TBX20, TC2N, TCEA3, TGFBI, THBS2, THNSL2, THSD1, TLR1, TM4SF4, TMEM151A, TMEM154, TMEM217, TMEM233, TMEM63C, TMSB4Y, TNFRSF11B, TNFRSF1B, TNNI3, TP53I11, TP53INP1, TRANK1, TRIM22, TRIM46, TRIM47, TRIM58, TRIM62, TRNP1, TRO, TSHZ2, TSPAN9, TSPYL5, TXLNB, UNC13D, UNC5B, UPK3B, USB1, USP2, USP9Y, UTY, VANGL2, VGLL2, VSTM2L, VSTM4, VWA1, VWCE, VWDE, WARS2, WASHC5, WDR37, WNT2B, WWC1, ZFP82, ZMAT3, ZNF154, ZNF219, ZNF257, ZNF334, ZNF404, ZNF429, ZNF430, ZNF431, ZNF439, ZNF467, ZNF480, ZNF492, ZNF512, ZNF549, ZNF578, ZNF610, ZNF660, ZNF662, ZNF708, ZNF711, ZNF732, ZNF875, ZNF91, ZPLD1

Column: pnas.2208255119.sd03.xlsx-6_downInAkt-ENSG00000003147
Genes (680): ACADL, ACE, ACSS3, ACTBL2, ACTN2, ADA2, ADAM23, ADAM29, ADAMTS1, ADAMTS12, ADAMTS17, ADAMTS20, ADAMTS5, ADAMTSL5, ADAT3, ADCY1, ADCYAP1, ADGRD1, ADGRE5, ADGRL4, ADORA2B, ADRB2, AEN, AIMP1, AKAP12, ALKAL2, ANKRD1, ANKRD13A, ANKRD18A, ANKRD2, ANKS6, ANXA3, AOX1, APCDD1, APOC1, ARHGAP29, ARHGAP44, ARHGEF16, ARX, ASIC2, ASPNAT, ATP10A, ATP2C2, ATP8B1, B3GAT1, BACH1, BCAM, BCL2L1, BCO2, BDNF, BEST3, BEX4, BICC1, BMP2, BMP4, BMPER, BNC1, BST1, C1orf115, C3orf52, C6orf132, C6orf141, CA2, CABLES1, CADM3, CAMK2B, CAND2, CAPG, CARD11, CASKIN1, CATSPER1, CBARP, CCDC102A, CCDC120, CCDC152, CCDC181, CCDC190, CCNDBP1, CCNG1, CCNH, CD44, CDH10, CDH11, CDH13, CDH4, CDV3, CELF2, CENPV, CERS1, CERS4, CHCHD10, CHIC2, CHST15, CILP2, CITED4, CLDN1, CLDN11, CLDN3, CLIC6, CLMB, CLMN, CLSTN2, CMBL, CMTM3, CMTM7, CNKSR2, CNNM1, CNST, CNTN4, CNTNAP3, COBL, COCH, COL12A1, COL13A1, COL8A2, COQ8A, CORO2B, COTL1, CPLX1, CPNE7, CPVL, CPXM2, CRACR2B, CRB3, CSMD2, CSMD3, CTDSP2, CTNND2, CTSC, CXCR4, CYB5R2, CYBA, CYP11A1, CYP24A1, CYP2J2, CYP7B1, CYSRT1, DAP, DBN1, DBNDD1, DCDC2, DDX60L, DENND1C, DENND2D, DGKA, DHX33, DIPK1B, DIRAS3, DKK2, DLC1, DMKN, DMRT2, DNAAF2, DNAH11, DNAJA4, DNALI1, DOCK5, DPF3, DPP10, DRAM1, DRC11, DSP, DTX4, DUSP1, DUSP4, DUSP5, DUSP6, DYSF, EDA, EFHD2, EGFL7, EHD1, EIF4B, EIF6, ELAPOR2, ELK3, EMILIN2, ENC1, EPC2, EPHA10, EPHA2, EPHB1, EPHX4, ERGIC1, ESPNL, ESRP2, ESRRG, ETNK2, ETV1, ETV4, ETV5, EVA1A, EVI5, EXOSC4, EXT1, F12, F2RL2, F3, FAM174B, FAM184A, FAM184B, FBLIM1, FBLN5, FBXL19, FBXO41, FDXR, FGF5, FGF7, FGFBP1, FHL2, FIBIN, FKBP11, FLRT2, FLT4, FMNL3, FOSB, FOSL1, FOXN3, FRAS1, FREM2, FRMPD3, FRY, FXYD5, FZD8, GAB2, GABBR2, GABRB3, GAL, GALNT6, GALNTL6, GAREM2, GAS6, GAS7, GATA5, GATM, GDF5, GIT2, GJB3, GJD3, GLB1L2, GLDC, GLUD2, GNA14, GOLT1A, GPC3, GPR153, GPR176, GPR3, GPR37, GPRC5A, GPRC5B, GPSM1, GRIA3, GRID1, GRIK5, GSX2, H2AC25, H2BC12, H4C9, HBEGF, HBQ1, HCN2, HCST, HDAC9, HLX, HMGA1, HMGA2, HSP90AB1, IGFBP1, IGFBPL1, IGSF1, IKBKB, IL11, IL12A, IL18, IL1RAPL1, IMPDH2, INF2, INKA2, INPP1, INPP4B, IQCK, IRAK2, IRF6, ISYNA1, IVD, JAM2, JPH1, JUN, JUP, KBTBD12, KBTBD8, KCNH2, KCNIP3, KCNJ12, KCNJ15, KCNK5, KCNK6, KCNQ3, KDSR, KHDRBS3, KIAA0040, KIF17, KIF1A, KIF5C, KITLG, KLF5, KLF8, KLHDC7A, KLHL21, KRT33B, KRTAP1-1, KRTAP2-4, L3MBTL4, LANCL2, LAYN, LBHD1, LHX2, LIPH, LOC122455342, LOXL4, LPAR4, LRATD1, LRATD2, LRP4, LRRC43, LRRK1, LRRN3, LSR, LTBP2, LY6E, LY6G5C, LYPD6, LYPD6B, LYPLA2, LYPLAL1, MACROH2A2, MAFF, MAGED4B, MAML3, MAP2K3, MAP3K7CL, MAP7, MAPK11, MAPK12, MAPK13, MARCHF4, MARCKSL1, MAST4, MBNL3, MCFD2, MDK, MDM2, MEAK7, MELTF, MFSD2B, MGLL, MIMS2, MLYCD, MMP19, MMP24, MOB3B, MPP4, MPRIP, MPV17L, MPZ, MRPL45, MRPS17, MT1A, MT1E, MT1M, MT2A, MTAP, MTSS1, MTUS1, MUC12, MYC, MYD88, MYLK4, MYO3A, MYRIP, NAALADL1, NALF2, NANOS1, NANS, NAP1L3, NDN, NEDD9, NEGR1, NEXN, NFATC1, NFATC2, NHS, NIFK, NIPAL1, NLGN4X, NLRP10, NMRAL1, NMT2, NOB1, NOP16, NPM2, NPPB, NPW, NRG2, NRG3, NRIP1, NRK, NRROS, NRXN3, NSUN7, NT5C1B, NYNRIN, OAF, OGFRL1, OLFM1, OSBP2, OSR1, PABPC1, PABPC4, PACSIN3, PALD1, PALM2AKAP2, PAPSS2, PARD6G, PCDH1, PCDH17, PDE10A, PDE3B, PDE6B, PDE9A, PDGFC, PDGFRL, PDLIM1, PDPN, PELI2, PGM5, PGR, PHC2, PHLDA2, PHLPP1, PHYHIP, PIK3C3, PIK3CD, PIP5K1B, PISD, PKIB, PLA2G5, PLAG1, PLAT, PLAUR, PLBD1, PLCB2, PLCB4, PLCL2, PLEKHN1, PLK3, PLTP, PM20D2, PML, POGK, POLR1C, PPA1, PPFIA2, PPIF, PPP1R13B, PPP1R14C, PPP2R2C, PRDM8, PRDX6, PRKAR1B, PRKCH, PROCR, PROSER2, PRR18, PRR29, PRR5, PRSS8, PSD4, PSTPIP2, PTCH1, PTPRO, PTPRR, PTPRU, QPCT, RAB3B, RARB, RASA3, RASL10B, RAX, RBP7, REEP1, RELN, RFLNB, RGS10, RGS7, RGS7BP, RIMS1, RIN1, RINL, RIPK2, RIPOR2, RNF144B, RNF175, ROBO4, RPRM, RPS6KA6, RRS1, RTL3, RTN1, RUBCNL, RUNDC3B, RUNX1, SALL1, SAMD12, SAMD4A, SAMD5, SAMSN1, SATB1, SAV1, SCAMP5, SCEL, SCN2A, SCN5A, SEMA3E, SEMA6D, SERINC2, SERP2, SERPINB2, SERPINB9, SERPINF1, SFMBT2, SFRP1, SH2D3A, SH2D5, SH3BP4, SH3GL2, SHANK2, SHC2, SHROOM3, SIGIRR, SIM2, SINHCAF, SIPA1L3, SLAIN1, SLC12A5, SLC12A7, SLC16A12, SLC17A9, SLC27A2, SLC28A3, SLC35F3, SLC38A5, SLC43A3, SLC44A5, SLC49A3, SLC4A11, SLCO4A1, SLFN12, SLIT2, SMAD3, SMAGP, SMIM24, SMIM29, SMURF2, SNAP91, SNAPC1, SNAPC4, SNCG, SOBP, SOCS2, SORCS3, SOX15, SOX6, SPINT1, SPINT2, SPIRE2, SPON1, SPRED1, SPRED2, SPRED3, SPRY2, SPRY4, SPTBN2, SPTLC2, SRPX2, SRSF8, SSH1, STARD13, STK32B, STMN3, STX11, STX1A, SULF2, SVIL, SYCE1L, SYNGR1, TAF4B, TANK, TBC1D30, TBX2, TC2N, TCEA3, TFAP4, TFE3, TGFBRAP1, TGM2, THG1L, THY1, TIAM1, TIGD3, TINAGL1, TLR2, TLR4, TMC6, TMEM121B, TMEM150C, TMEM154, TMEM200A, TMEM200B, TMEM217, TMEM220, TMEM237, TMEM238, TMEM252, TMEM69, TMEM88, TMPRSS11F, TPD52L2, TRAF3, TRHDE, TRIB2, TRIM4, TRIM8, TRIO, TRMT1, TRMT61A, TRO, TSGA10, TSPYL5, UGT8, USP43, USP44, USP53, UTP14A, UTP25, UTS2B, VAMP5, VANGL2, VAT1L, VAV1, VAV2, VGLL2, VGLL3, VSIG10, VWCE, WARS2, WDR37, WDR43, WDR45, WSCD1, WWC1, XDH, XIRP1, ZBTB42, ZDHHC15, ZDHHC23, ZFP92, ZFTA, ZHX2, ZNF195, ZNF219, ZNF33B, ZNF385B, ZNF521, ZNF572, ZNF711, ZNF804A, ZNHIT6, ZPLD1
